Paper: PMC10543265
Gene lists read by software from the paper's tables and supplementary files (Rummagene). Names were converted to human gene symbols, whatever the organism studied; row order is not kept.

Column: 12935_2023_3082_MOESM1_ESM.docx-0-Gene
Caption: Supplementary Material 1
Genes (13): SLC22A23 SLC16A6 SLC16A4 SLC12A8 SLC15A1 SLC18A2 SLC16A3 SLC16A13 SLC13A5 SLC25A15 SLC24A3 SLC25A14 SLC16A7

Column: 12935_2023_3082_MOESM1_ESM.docx-1-id
Caption: Supplementary Material 1
Genes (6): SLC12A8 SLC16A3 SLC25A15 SLC16A7 SLC16A4 SLC22A23

Column: 12935_2023_3082_MOESM1_ESM.docx-4-Gene
Caption: Supplementary Material 1
Genes (24): SLC52A2 SLC25A39 SLC16A5 SLC25A33 SLC22A23 SLC4A4 SLC2A1 SLC19A2 SLC27A4 SLC35B2 SLC24A4 SLC12A4 SLC35B1 SLC7A6 SLC25A29 SLC24A3 SLC39A1 SLC25A46 SLC39A4 SLC39A8 SLC1A1 SLC50A1 SLC35A2 SLC24A1
